Paper: PMC2519080
Source: Rummagene, which extracts columns of genes from supplementary tables. Genes are given as human symbols even where the study used another organism, and not in the table's order.

Column: 1755-8794-1-34-S1.xls-Table_3-Table_S1_Genes_exhibiting_greater_than_3-fold_difference_in_gene_expression_in_common_in_all_EOC_cell_lines
Caption: There were **1**  Additional file 1Table S1: Genes exhibiting greater than 3-fold difference in gene expression in common in all EOC cell lines  Click here for file
Genes (16): HEG1 MBNL1 KPNA1 GOLGA4 SERPINI1 ATP13A3 KLHL24 FXR1 WWTR1 DLG1 SLC35G2 TMEM158 PLOD2 ALCAM CDV3 CTDSPL
